Gene lists read by software from the paper's tables and supplementary files (Rummagene). Names were converted to human gene symbols, whatever the organism studied; row order is not kept.

Genes (10): ABCA7, APBB2, ATP13A2, GRN, MPO, NME8, PSEN2, SORL1, TREM2, TRPM7
Column: ad-9-4-696.nxml--Gene
Caption: In this research, we identified six pathogenic mutations and eleven variants with uncertain significance (**Table 2**)  Cases of variants with uncertain significance1000g2014PSEN2GRNTREM2ABCA7TRPM7NME8SORL1MPOAPBB2ATP13A2

Genes (13): ABCA7, APBB2, APP, ATP13A2, GRN, MAPT, MPO, NME8, PSEN1, PSEN2, SORL1, TREM2, TRPM7
Column: ad-9-4-696.nxml--Genetic_result

Paper: PMC6065298
